Paper: PMC2787259
Source: Rummagene, which extracts columns of genes from supplementary tables. Genes are given as human symbols even where the study used another organism, and not in the table's order.

Column: ar2821.nxml--Unnamed_0
Caption: in plasma from SSc patients and were compared with those for control patients (Table **2**)  Plasma cytokine levels of healthy controls and scleroderma patientsTNFαIL1βIL-6IL-8IL-2IFNγIL-12p70IL-4IL-5IL-13IL-10IL-17IL-23
Genes (7): IL10, IL13, IL17A, IL2, IL4, IL5, IL6
